Paper: PMC9912517 (part 1 of 3)
Gene lists read by software from the paper's tables and supplementary files (Rummagene). Names were converted to human gene symbols, whatever the organism studied; row order is not kept.

Column: 13578_2023_975_MOESM4_ESM.xlsx-G542X-Additional_file_Data_S2_List_of_differentially_expressed_genes_DEGs_in_the_different_16HBE_mutant_cell_lines_p-value_0_05
Caption: genes (DEGs) for each CFTR mutation (considering an adjusted p-value < 0.05) ranged from 130**4**  Additional file 4: Data: S2. List of differentially expressed genes (DEGs) in the different 16HBE mutant cell lines (p-value < 0.05)
Genes (493): ABCA7 ABHD17A ABL1 ABLIM2 ABTB3 ACP7 ADAMTSL3 ADAMTSL5 ADGRA3 ADGRG6 AGPAT5 AGTPBP1 AIFM2 AKAP11 ALDH4A1 ALPK3 AMOTL1 ANKHD1-EIF4EBP3 ANKRD33B ANO6 ANPEP AP1S2 ARHGAP18 ARHGAP45 ARHGEF26 ARHGEF3 ARID3A ARL11 ARL14 ARMCX1 ASRGL1 ATP5F1D ATP8B3 AVPR1A B3GALNT1 B3GALNT2 B3GAT3 BASP1 BBS7 BDH2 BEX2 BEX3 BMP6 BSG BST1 BST2 C19orf25 C21orf91 C6orf141 C6orf15 CA12 CA2 CACNB4 CAMK2D CAMK2G CAND2 CAPN12 CARMIL2 CAVIN3 CC2D2A CCDC68 CCDC8 CCDC88A CCDC90B CCL5 CCN3 CD151 CD74 CDC34 CDC42EP4 CDSN CELSR1 CELSR3 CEP126 CFAP251 CFTR CH25H CHN1 CHST6 CHSY1 CILP2 CKMT1B CLDN6 CLIP2 CLSTN3 CLTB CLTRN CMKLR2 CMPK2 CMTR2 CNDP2 CNN2 CNTLN COCH COL22A1 COL5A1 COL7A1 COL9A3 CORO1A CORO6 COX6B2 CPEB2 CPPED1 CPT1C CRABP2 CRACDL CSPG4 CST6 CXCL11 CYP4F3 CYP4V2 DAB2 DAPK1 DAZAP1 DENND2D DIP2C DIPK2A DOCK1 DZIP1 EEF1A2 EFEMP2 EGLN3 EHD2 EHF EID1 ELOVL2 EMC10 EML3 EMP2 ENDOD1 ENTREP2 EPB41 EPHB6 EPHX2 ERICH5 ERRFI1 ESCO2 EXOC4 FAM174B FAM174C FBLN1 FBN2 FBXL4 FBXO5 FGD2 FGF2 FHDC1 FHL2 FLT1 FLT4 FOXL2 FOXL2NB FRG1 FUT2 FUT3 FZD4 GAB2 GALNT5 GALNT7 GAMT GANAB GCA GJB2 GLB1L2 GLCCI1 GLG1 GLIPR1 GNA12 GNAI1 GNB4 GPHN GPX4 GRB10 GSTM3 GSTO2 HCAR2 HDX HERC5 HES2 HK1 HMOX1 HNRNPUL2 HOMER1 HSD17B1 ICA1 ICAM4 IDH2 IFI44 IFI6 IFIH1 IFIT1 IFIT2 IFIT3 IFNL1 IFNL3 IGFBP6 IL11 IL1RAP IL7R INTS5 ISG15 ISG20 ITGA1 ITGAV KANK1 KCNN3 KCNS1 KDM7A KDR KIFC2 KIRREL1 KITLG KLHL35 KLK10 KRT14 KRT17 LARGE2 LCP1 LGALS9C LIMCH1 LIN28B LMCD1 LRATD1 LRIG3 LRRC61 LRRC8B LRRC8C LRRCC1 LRRK1 LYST MAFK MAGEE1 MAP3K21 MAP3K5 MCAM ME3 MED12L MED16 MEOX1 MEX3D MFAP2 MGA MGMT MICU3 MIER2 MISP MLXIP MOCS1 MOXD1 MPHOSPH9 MSL2 MSRB3 MTA2 MTCL2 MTFR1 MTHFD2L MTMR7 MUC4 MYEF2 MYL6 MYO7A MYOF NCAPD3 NCBP2AS2 NCCRP1 NCF2 NCOA3 NEGR1 NETO2 NFIA NGFR NHERF2 NIBAN1 NID1 NID2 NKX3-1 NLRP2 NLRP7 NMU NOD2 NRARP NT5DC2 NUDT21 NXF1 OAS1 OASL OBSCN OGDH OSBP OSR1 OXTR P3H2 PAM PAQR6 PARG PARM1 PARP3 PDE4A PDE6B PDK3 PDLIM3 PDLIM7 PEAR1 PEX39 PHF1 PHF20 PIK3AP1 PITX1 PKHD1 PKIB PLA2G2F PLA2G4D PLAAT2 PLAGL1 PLB1 PLCG2 PLEKHG2 PLPP2 PLXNA2 PNMA8A PNPLA3 PODXL2 POLR2E POLR2G POLRMT PON3 PPP1R1C PPP1R9A PRKAR2B PROB1 PROS1 PRR15 PRSS23 PRTFDC1 PTBP2 PTGER2 PTGER4 PTGS2 PTPRS PUS7L PWWP3A PXMP4 PXYLP1 RAB36 RAET1L RAI14 RAMP1 RASEF RASGEF1A RASSF10 RASSF6 RBM38 RBPMS RCN3 REX1BD REXO1 RHBDF2 RIBC2 RIGI RIPOR3 RNF126 RNF2 RNF212 RNF213 ROM1 ROPN1L ROR2 RPP25 RPS15 RPS6KA6 RSAD2 RTL8C RUNX2 SAMD9 SBNO2 SERINC2 SH3BGRL2 SHISAL1 SIGMAR1 SLC16A4 SLC16A7 SLC22A10 SLC24A1 SLC25A4 SLC28A3 SLC2A13 SLC31A2 SLC39A4 SLC40A1 SLC75A1 SMC5 SMN1 SP6 SP8 SPEG SPHK1 SPOCK1 SRGN SSC4D STING1 STK11 STK17B STRA6 STX5 STXBP6 SUMO2 SYK TAF6L TAGLN TBC1D4 TBCC TCEA3 TCF3 TFPI2 TFR2 THAP5 TINAGL1 TMEM178B TMEM179B TMEM223 TMEM259 TMEM64 TMEM65 TMX4 TNF TNFRSF11B TNFRSF1B TNFRSF21 TNFRSF8 TPM1 TRIML2 TRMT9B TSHR TSPAN5 TSPYL5 TTC9C TTYH3 TUBB2B TUG1 TUSC3 TUT1 UBXN1 UCKL1 ULK2 UNG UPK1B UQCC3 UQCC4 UQCC6 VAV1 VWF WDR74 WIPF3 WLS ZBTB32 ZC2HC1A ZC3HAV1 ZFP28 ZFP42 ZFP82 ZNF100 ZNF229 ZNF239 ZNF256 ZNF30 ZNF329 ZNF347 ZNF354A ZNF433 ZNF440 ZNF470 ZNF568 ZNF569 ZNF570 ZNF577 ZNF585A ZNF585B ZNF597 ZNF606 ZNF649 ZNF677 ZNF680 ZNF681 ZNF69 ZNF704 ZNF71 ZNF726 ZNF732 ZNF793 ZNF829 ZNF845 ZNF850 ZNF892

Column: 13578_2023_975_MOESM4_ESM.xlsx-G542X-Unnamed_1
Genes (493): ABCA7 ABHD17A ABL1 ABLIM2 ABTB3 ACP7 ADAMTSL3 ADAMTSL5 ADGRA3 ADGRG6 AGPAT5 AGTPBP1 AIFM2 AKAP11 ALDH4A1 ALPK3 AMOTL1 ANKHD1-EIF4EBP3 ANKRD33B ANO6 ANPEP AP1S2 ARHGAP18 ARHGAP45 ARHGEF26 ARHGEF3 ARID3A ARL11 ARL14 ARMCX1 ASRGL1 ATP5F1D ATP8B3 AVPR1A B3GALNT1 B3GALNT2 B3GAT3 BASP1 BBS7 BDH2 BEX2 BEX3 BMP6 BSG BST1 BST2 C19orf25 C21orf91 C6orf141 C6orf15 CA12 CA2 CACNB4 CAMK2D CAMK2G CAND2 CAPN12 CARMIL2 CAVIN3 CC2D2A CCDC68 CCDC8 CCDC88A CCDC90B CCL5 CCN3 CD151 CD74 CDC34 CDC42EP4 CDSN CELSR1 CELSR3 CEP126 CFAP251 CFTR CH25H CHN1 CHST6 CHSY1 CILP2 CKMT1B CLDN6 CLIP2 CLSTN3 CLTB CLTRN CMKLR2 CMPK2 CMTR2 CNDP2 CNN2 CNTLN COCH COL22A1 COL5A1 COL7A1 COL9A3 CORO1A CORO6 COX6B2 CPEB2 CPPED1 CPT1C CRABP2 CRACDL CSPG4 CST6 CXCL11 CYP4F3 CYP4V2 DAB2 DAPK1 DAZAP1 DENND2D DIP2C DIPK2A DOCK1 DZIP1 EEF1A2 EFEMP2 EGLN3 EHD2 EHF EID1 ELOVL2 EMC10 EML3 EMP2 ENDOD1 ENTREP2 EPB41 EPHB6 EPHX2 ERICH5 ERRFI1 ESCO2 EXOC4 FAM174B FAM174C FBLN1 FBN2 FBXL4 FBXO5 FGD2 FGF2 FHDC1 FHL2 FLT1 FLT4 FOXL2 FOXL2NB FRG1 FUT2 FUT3 FZD4 GAB2 GALNT5 GALNT7 GAMT GANAB GCA GJB2 GLB1L2 GLCCI1 GLG1 GLIPR1 GNA12 GNAI1 GNB4 GPHN GPX4 GRB10 GSTM3 GSTO2 HCAR2 HDX HERC5 HES2 HK1 HMOX1 HNRNPUL2 HOMER1 HSD17B1 ICA1 ICAM4 IDH2 IFI44 IFI6 IFIH1 IFIT1 IFIT2 IFIT3 IFNL1 IFNL3 IGFBP6 IL11 IL1RAP IL7R INTS5 ISG15 ISG20 ITGA1 ITGAV KANK1 KCNN3 KCNS1 KDM7A KDR KIFC2 KIRREL1 KITLG KLHL35 KLK10 KRT14 KRT17 LARGE2 LCP1 LGALS9C LIMCH1 LIN28B LMCD1 LRATD1 LRIG3 LRRC61 LRRC8B LRRC8C LRRCC1 LRRK1 LYST MAFK MAGEE1 MAP3K21 MAP3K5 MCAM ME3 MED12L MED16 MEOX1 MEX3D MFAP2 MGA MGMT MICU3 MIER2 MISP MLXIP MOCS1 MOXD1 MPHOSPH9 MSL2 MSRB3 MTA2 MTCL2 MTFR1 MTHFD2L MTMR7 MUC4 MYEF2 MYL6 MYO7A MYOF NCAPD3 NCBP2AS2 NCCRP1 NCF2 NCOA3 NEGR1 NETO2 NFIA NGFR NHERF2 NIBAN1 NID1 NID2 NKX3-1 NLRP2 NLRP7 NMU NOD2 NRARP NT5DC2 NUDT21 NXF1 OAS1 OASL OBSCN OGDH OSBP OSR1 OXTR P3H2 PAM PAQR6 PARG PARM1 PARP3 PDE4A PDE6B PDK3 PDLIM3 PDLIM7 PEAR1 PEX39 PHF1 PHF20 PIK3AP1 PITX1 PKHD1 PKIB PLA2G2F PLA2G4D PLAAT2 PLAGL1 PLB1 PLCG2 PLEKHG2 PLPP2 PLXNA2 PNMA8A PNPLA3 PODXL2 POLR2E POLR2G POLRMT PON3 PPP1R1C PPP1R9A PRKAR2B PROB1 PROS1 PRR15 PRSS23 PRTFDC1 PTBP2 PTGER2 PTGER4 PTGS2 PTPRS PUS7L PWWP3A PXMP4 PXYLP1 RAB36 RAET1L RAI14 RAMP1 RASEF RASGEF1A RASSF10 RASSF6 RBM38 RBPMS RCN3 REX1BD REXO1 RFLNA RHBDF2 RIBC2 RIGI RIPOR3 RNF126 RNF2 RNF212 RNF213 ROM1 ROPN1L ROR2 RPP25 RPS15 RPS6KA6 RSAD2 RTL8C RUNX2 SAMD9 SBNO2 SERINC2 SH3BGRL2 SHISAL1 SIGMAR1 SLC16A4 SLC16A7 SLC22A10 SLC24A1 SLC25A4 SLC28A3 SLC2A13 SLC31A2 SLC39A4 SLC40A1 SLC75A1 SMC5 SMN1 SP6 SP8 SPEG SPHK1 SPOCK1 SRGN SSC4D STING1 STK11 STK17B STRA6 STX5 STXBP6 SUMO2 SYK TAF6L TAGLN TBC1D4 TBCC TCEA3 TCF3 TFPI2 TFR2 THAP5 TINAGL1 TMEM178B TMEM179B TMEM223 TMEM259 TMEM64 TMEM65 TMX4 TNF TNFRSF11B TNFRSF1B TNFRSF21 TNFRSF8 TPM1 TRIML2 TRMT9B TSHR TSPAN5 TSPYL5 TTC9C TTYH3 TUBB2B TUG1 TUSC3 TUT1 UBXN1 UCKL1 ULK2 UNG UPK1B UQCC3 UQCC4 UQCC6 VAV1 VWF WDR74 WIPF3 WLS ZBTB32 ZC2HC1A ZC3HAV1 ZFP28 ZFP42 ZFP82 ZNF100 ZNF229 ZNF239 ZNF256 ZNF30 ZNF329 ZNF347 ZNF354A ZNF433 ZNF440 ZNF470 ZNF568 ZNF569 ZNF570 ZNF577 ZNF585A ZNF585B ZNF597 ZNF606 ZNF649 ZNF677 ZNF680 ZNF681 ZNF69 ZNF704 ZNF71 ZNF726 ZNF732 ZNF793 ZNF829 ZNF845 ZNF850

Column: 13578_2023_975_MOESM4_ESM.xlsx-F508del-Supplementary_Data_2_List_of_differentially_expressed_genes_DEGs_in_the_different_16HBE_mutant_cell_lines_p-value_0_05
Genes (1094): A2ML1 AADAT AAMDC AASS ABCA10 ABCA3 ABCB8 ABHD17A ABT1 ACAA2 ACER3 ACP6 ACSL5 ACSS2 ACTC1 ADAM32 ADAM9 ADAMTS12 ADAMTSL4 ADAMTSL5 ADCK2 ADCY1 ADD2 ADGRB2 ADGRF4 ADGRG6 ADIPOR1 ADPGK ADRA1B AFG3L2 AGAP3 AGK AGPAT5 AHNAK AIF1L AIM2 AK4 AKR1B1 ALDH3A2 ALG8 ALOX5 AMMECR1 AMOTL1 ANK3 ANKLE2 ANKRD18A ANKRD42 ANKRD49 ANOS1 ANPEP AP3M2 AP5B1 APCDD1L APLP1 ARAP1 ARFGEF3 ARHGAP18 ARHGAP42 ARHGAP45 ARHGEF17 ARHGEF35 ARHGEF37 ARHGEF5 ARHGEF9 ARID3A ARID3B ARL11 ARRB1 ARSI ASAH1 ASAP2 ASH2L ASIC1 ASPHD2 ATAD5 ATF5 ATG2A ATL3 ATP11C ATP2B4 ATP2C1 ATP5F1D ATP6V0A4 ATP6V0B ATP6V0E2 ATP6V1B2 ATP8B1 ATP8B3 AVPR1A B4GALT4 B4GAT1 BACH2 BAG4 BANF1 BHLHE41 BICC1 BIN3 BIRC2 BLACAT1 BLCAP BMAL2 BMP4 BMP6 BNIP3L BPGM BRAF BRF2 BRIP1 BRMS1 BSG BST1 BTBD3 BTG2 C11orf68 C17orf58 C19orf25 C1QTNF6 C1orf74 C2CD3 C2orf72 C3orf52 C8orf58 CA12 CA13 CA2 CACNB4 CACNG6 CAMK1 CAMK2N1 CAPN5 CAPN8 CARMIL2 CASP2 CBFB CC2D2A CCAR2 CCBE1 CCDC14 CCDC25 CCDC68 CCDC8 CCDC82 CCDC85B CCDC88B CCDC90B CCNE1 CCRL2 CD151 CD24 CD40 CD82 CD9 CD99L2 CDC34 CDC42BPG CDC42EP5 CDC42SE2 CDCA2 CDCA5 CDH1 CDH2 CDH3 CDK5 CDKN1A CDO1 CEACAM1 CEP192 CEP250 CEP295 CEP41 CEP57 CEP76 CERS6 CES4A CGN CGREF1 CHCHD10 CHCHD3 CHDH CHMP7 CHN1 CHPF CHPF2 CILP2 CIRBP CKB CLCF1 CLDN11 CLDN6 CLDN7 CLN8 CLNS1A CLTRN CMPK2 CNN2 CNNM1 CNOT4 CNOT7 CNTLN COA4 COCH COL15A1 COL17A1 COL1A2 COL22A1 COL4A1 COL6A2 COL9A3 COPG2 CORO1A CPA4 CPPED1 CPT1A CRABP2 CRACDL CRCT1 CREB3L1 CREBZF CSPG5 CST6 CTSB CTSC CTSV CTTN CTXN1 CUL1 CUTC CWC15 CXCL16 CYB5R1 CYGB CYREN CYRIA CYSRT1 DAAM2 DAB2 DAB2IP DAZAP1 DCDC2 DCTN6 DDAH1 DDHD1 DDHD2 DDIAS DDR1 DENND11 DENND1A DENND2D DIP2C DIPK2A DLC1 DLL1 DLL4 DMTN DMXL1 DNAH17 DNAJB6 DNAJC22 DNPH1 DOCK10 DOCK5 DPF2 DPP6 DPY19L1 DPY19L2 DPYD DRAP1 DRC11 DSE DST DTNB DTX2 DUSP4 EFEMP1 EFEMP2 EFHD1 EFHD2 EFL1 EGLN3 EHBP1L1 EHD1 EIF1AD EIF4EBP1 ELOVL2 ELOVL4 ELP3 EMB EML5 EMP1 EMSY ENDOD1 ENTPD4 ENTREP2 EPHA1 EPHB2 EPHB6 EPN2 EPOP EPPK1 ERI1 ERICH1 ERICH5 ERLIN2 ERP27 ESCO2 ESYT2 EVA1A EXT2 EXTL3 EZH2 F2R F2RL1 FABP5 FAM111A FAM167A FAM168A FAM169A FAM174B FAM174C FAM76B FASTK FBN2 FBXO16 FBXO2 FBXO25 FCHSD2 FDFT1 FFAR2 FGD2 FHIP2B FHL1 FIBP FLG FLI1 FLT4 FMNL2 FMNL3 FNTA FOXA2 FRMD4A FRMD8 FRRS1L FUT4 FUZ FZD1 FZD3 GABRP GALC GALNT11 GALNT14 GALNT6 GAMT GASK1A GATA4 GBP6 GCHFR GCOM1 GFPT2 GGT5 GHDC GINS4 GIPC2 GIPC3 GJA3 GJA5 GJB3 GJB5 GNAI1 GNAO1 GNG4 GOLGA7 GOLGA7B GPAT4 GPR153 GPR160 GPR17 GPRC5C GPRIN1 GPX4 GRAMD2A GRB10 GSDME GSR GSTK1 GSTM3 GSTO1 GTF2E2 GYG2 H2AC6 H2BC12 HAS3 HCAR2 HDX HECTD2 HEG1 HERC5 HES2 HES7 HGSNAT HHEX HIKESHI HIP1 HMBOX1 HMGB3 HOOK3 HOXC12 HRH2 HS3ST1 HS6ST1 HSD3B1 HSPB8 ICA1 ICAM4 IER5 IFI16 IFI44 IFIH1 IFIT1 IGHMBP2 IGSF9 IKBKB IL10RA IL11 IL1B IL23A IL27RA IL2RB ILK INAVA INSIG2 INTS10 INTS4 INTS9 IQCE IQCK IRAK1BP1 IRAK2 IRF6 IRX4 ISG15 ISG20 ITGA1 ITGA5 JAG1 JRKL KAT5 KAT6A KAZN KCNC4 KCNH2 KCNK1 KCNK5 KCTD12 KCTD9 KDM7A KIAA0319 KIAA1671 KIF13A KIF13B KIF21A KIF24 KIF26A KIF5A KIFAP3 KLC2 KLHDC10 KLHDC7B KLHL29 KLK10 KLK6 KRABD3 KREMEN2 KRT14 KRT17 KRT23 KRT86 L1CAM L1TD1 LAMA5 LAMTOR1 LANCL3 LAPTM5 LARGE2 LAYN LBH LCP1 LDAF1 LEPROT LEPROTL1 LIMCH1 LIN28B LMBR1 LMCD1 LMLN LMX1B LOXL2 LPAR2 LRIG1 LRP1 LRP11 LRP12 LRP3 LRRC4 LRRC61 LRRC8C LRRCC1 LSM1 LTBP1 LTO1 LUC7L2 LXN LZTS3 MACIR MACROD1 MACROH2A2 MAFF MAK16 MAML3 MAN1A1 MAP3K11 MAP3K5 MAP4K2 MAP7D2 MAP9 MAPRE2 MARCHF8 MARCKSL1 MARCO MARK2 MATK MC3R MCPH1 MCTP1 ME3 MED13 MED16 MED17 MEIOC MEN1 MEST METTL4 MFHAS1 MFN2 MFSD12 MGARP MGAT3 MGMT MIER2 MIIP MISP MKRN1 MLPH MMP14 MNX1 MOCS1 MORF4L1 MPHOSPH9 MPP2 MPPE1 MRAS MRE11 MREG MRPL48 MRPL49 MRPS33 MSI2 MSRA MTMR7 MTMR9 MTPN MTUS1 MUC4 MUS81 MYEF2 MYL12A MYL12B MYLK MYO1G MYO5B MYZAP N4BP2 NAA40 NADSYN1 NALF2 NAPRT NARS2 NBPF26 NBPF8 NCAPG2 NCF2 NCS1 NDC80 NDUFB2 NDUFB5 NDUFS7 NECTIN2 NEGR1 NES NEU3 NFKBID NIBAN1 NID1 NKD2 NKX2-5 NKX2-6 NKX3-1 NOD2 NOL4L NOTCH3 NOXO1 NPDC1 NSD2 NSD3 NSMF NT5DC3 NTN1 NUB1 NUDT22 NUMA1 NXN NXPH2 OAF OAS2 OASL OAZ1 OBSL1 OGDHL OIP5 OLFML3 ONECUT2 OR2A7 OR2W3 OSBPL6 OSMR OSR1 OTUB1 OTX1 P2RY2 P2RY6 PABIR2 PACS1 PADI4 PAK1 PAK3 PALM PAM PANX1 PAPPA PAQR6 PARD6G PARP12 PAXIP1 PBK PCDHGA2 PCDHGB4 PCF11 PCM1 PCNX3 PCSK9 PDE4A PDE6B PDE9A PDGFD PDK3 PDLIM2 PDLIM4 PDZD2 PDZD4 PEA15 PEG10 PELI1 PGBD5 PGM3 PHLDA3 PI3 PICALM PIK3AP1 PIK3R3 PINX1 PIP4K2A PIWIL4 PKHD1 PKIB PKP4 PLA2G2F PLA2G4D PLA2G4E PLAC9 PLAT PLAUR PLB1 PLCB3 PLEKHA2 PLEKHG2 PLOD1 PLPBP PLPP2 PLPP3 PLPP5 PLXNA2 PLXND1 PMEL PNMA8A PNP PODXL2 POFUT3 POLA2 POLB POLD3 POLE4 POLR2E POLR2H POLR3D POLRMT POMT1 PON2 POU2F2 POU4F1 PPARD PPL PPM1E PPM1H PPME1 PPP1R14B PPP1R14C PPP1R1C PPP1R3B PPP1R3C PPP1R9A PPP2CB PPP2R2A PPP3CC PPP4R1 PPP4R4 PPP6R3 PRAG1 PRCP PRDX2 PRKAR2B PRKCD PRLR PROKR2 PRRT4 PRSS23 PRSS27 PRTFDC1 PSD3 PSMG2 PSTPIP1 PSTPIP2 PTBP2 PTGER2 PTGER4 PTGFRN PTGIR PTGS2 PTK2B PTPN2 PTPRE PTPRG PTPRN2 PWWP3A PXYLP1 R3HCC1 R3HDM4 RAB11FIP1 RAB12 RAB15 RAB1B RAB29 RAB31 RAB38 RAB6A RAD51D RAD54L2 RAET1E RAET1G RAI14 RCAN1 REEP4 REEP5 RELA RELL1 REPIN1 RFLNB RFTN1 RGS19 RHEB RHOBTB2 RIBC2 RIGI RIMS4 RIN1 RIN3 RIPOR3 RNASEH2C RNF121 RNF126 RNF144A RNF152 RNF169 RNF170 RNF19B RNF2 RNF44 ROR2 RP1L1 RPS15 RPS3 RPS6KA4 RPS6KA6 RSF1 RTN3 RUMY2 RYR3 S100A7 S100A8 S100P SAC3D1 SARAF SARM1 SART1 SBNO2 SCCPDH SCD5 SCN8A SCUBE3 SCYL1 SDC3 SEC22B SEH1L SEMA3D SEMA4C SEMA7A SEPTIN10 SEPTIN3 SERINC2 SERPINB10 SERTAD2 SF3B2 SFR1 SFRP1 SGCE SGTB SH2D4A SH3BGRL3 SH3PXD2A SHANK2 SHISA9 SHISAL1 SHTN1 SIK3 SINHCAF SIPA1 SIPA1L2 SIRPA SIRPB1 SIRPB2 SIX1 SLC12A8 SLC16A2 SLC20A2 SLC22A10 SLC23A2 SLC25A37 SLC25A4 SLC25A45 SLC27A6 SLC28A3 SLC2A11 SLC2A9 SLC30A1 SLC31A2 SLC35D1 SLC36A4 SLC37A3 SLC39A14 SLC39A4 SLC39A8 SLC44A2 SLC45A3 SLC4A2 SLC6A11 SLC6A17 SLC7A2 SLC7A8 SLC9A6 SLIT2 SMARCD3 SMC5 SMCHD1 SMCO4 SMIM19 SMIM3 SMPDL3A SOCS3 SORBS1 SORBS3 SOX4 SOX7 SPCS2 SPEG SPHK1 SPINT1 SPIRE1 SPIRE2 SRGAP1 SRGAP2C SRGAP3 SRGN SRMS SRSF8 SSBP1 SSC4D ST6GALNAC5 STAC STARD10 STC1 STEAP2 STIM1 STK11 STK39 STMP1 STRIP2 STX11 STXBP6 SULF2 SUSD2 SYK SYT7 TACC1 TACSTD2 TAF1D TAF9B TARS3 TBC1D2 TBC1D30 TBX1 TBX3 TCAF1 TCEA3 TCF3 TCIM TDRP TESMIN TFPI2 TGFBI TGFBR1 THAP1 THAP12 THBS3 THEMIS2 THOC1 TICAM1 TIMP3 TINAGL1 TLN2 TM2D2 TMCC3 TMEM109 TMEM117 TMEM123 TMEM126A TMEM126B TMEM132A TMEM135 TMEM147 TMEM154 TMEM178B TMEM201 TMEM209 TMEM259 TMEM38B TMEM40 TMEM41A TMEM43 TMEM64 TMEM67 TMEM74B TMEM98 TMPRSS11E TMX4 TNC TNFRSF10B TNFRSF10D TNFRSF12A TNFRSF19 TNFRSF1B TNFRSF9 TNKS TNXB TOGARAM1 TOP2A TPCN2 TRABD2A TRIB1 TRIM2 TRIM29 TRIM35 TRIM8 TRMT112 TRO TRPT1 TRPV6 TSPAN5 TSPYL5 TSTD3P TTI2 TTLL11 TUBB6 TUSC1 TYMS UACA UBE2B UBE2H UBE3C UBXN8 UNC13B UNKL UQCC6 USP11 UTRN UVRAG VAPA VDAC3 VEPH1 VGLL2 VPS37A VPS51 VSTM5 WDR18 WLS WNT7B WNT9A WRN WTIP WWOX XNDC1N XPO7 XRCC2 YAP1 YES1 YIF1A ZC3HAV1L ZC3HC1 ZDHHC18 ZDHHC2 ZFAND4 ZFP28 ZFP30 ZFP42 ZFPL1 ZFYVE27 ZFYVE28 ZIK1 ZNF100 ZNF114 ZNF134 ZNF138 ZNF212 ZNF229 ZNF256 ZNF282 ZNF32 ZNF334 ZNF347 ZNF395 ZNF418 ZNF433 ZNF44 ZNF440 ZNF470 ZNF532 ZNF568 ZNF569 ZNF585B ZNF606 ZNF615 ZNF677 ZNF680 ZNF69 ZNF701 ZNF703 ZNF71 ZNF732 ZNF746 ZNF76 ZNF765 ZNF772 ZNF808 ZNF829 ZNHIT2 ZNRD2 ZYX

Column: 13578_2023_975_MOESM4_ESM.xlsx-F508del-Unnamed_1
Genes (1094): A2ML1 AADAT AAMDC AASS ABCA10 ABCA3 ABCB8 ABHD17A ABT1 ACAA2 ACER3 ACP6 ACSL5 ACSS2 ACTC1 ADAM32 ADAM9 ADAMTS12 ADAMTSL4 ADAMTSL5 ADCK2 ADCY1 ADD2 ADGRB2 ADGRF4 ADGRG6 ADIPOR1 ADPGK ADRA1B AFG3L2 AGAP3 AGK AGPAT5 AHNAK AIF1L AIM2 AK4 AKR1B1 ALDH3A2 ALG8 ALOX5 AMMECR1 AMOTL1 ANK3 ANKLE2 ANKRD18A ANKRD42 ANKRD49 ANOS1 ANPEP AP3M2 AP5B1 APCDD1L APLP1 ARAP1 ARFGEF3 ARHGAP18 ARHGAP42 ARHGAP45 ARHGEF17 ARHGEF35 ARHGEF37 ARHGEF5 ARHGEF9 ARID3A ARID3B ARL11 ARRB1 ARSI ASAH1 ASAP2 ASH2L ASIC1 ASPHD2 ATAD5 ATF5 ATG2A ATL3 ATP11C ATP2B4 ATP2C1 ATP5F1D ATP6V0A4 ATP6V0B ATP6V0E2 ATP6V1B2 ATP8B1 ATP8B3 AVPR1A B4GALT4 B4GAT1 BACH2 BAG4 BANF1 BHLHE41 BICC1 BIN3 BIRC2 BLCAP BMAL2 BMP4 BMP6 BNIP3L BPGM BRAF BRF2 BRIP1 BRMS1 BSG BST1 BTBD3 BTG2 C11orf68 C17orf58 C19orf25 C1QTNF6 C1orf74 C2CD3 C2orf72 C3orf52 C8orf58 CA12 CA13 CA2 CACNB4 CACNG6 CAMK1 CAMK2N1 CAPN5 CAPN8 CARMIL2 CASP2 CBFB CC2D2A CCAR2 CCBE1 CCDC14 CCDC25 CCDC68 CCDC8 CCDC82 CCDC85B CCDC88B CCDC90B CCNE1 CCRL2 CD151 CD24 CD40 CD82 CD9 CD99L2 CDC34 CDC42BPG CDC42EP5 CDC42SE2 CDCA2 CDCA5 CDH1 CDH2 CDH3 CDK5 CDKN1A CDO1 CEACAM1 CEP192 CEP250 CEP295 CEP41 CEP57 CEP76 CERS6 CES4A CGN CGREF1 CHCHD10 CHCHD3 CHDH CHMP7 CHN1 CHPF CHPF2 CILP2 CIRBP CKB CLCF1 CLDN11 CLDN6 CLDN7 CLN8 CLNS1A CLTRN CMPK2 CNN2 CNNM1 CNOT4 CNOT7 CNTLN COA4 COCH COL15A1 COL17A1 COL1A2 COL22A1 COL4A1 COL6A2 COL9A3 COPG2 CORO1A CPA4 CPPED1 CPT1A CRABP2 CRACDL CRCT1 CREB3L1 CREBZF CSPG5 CST6 CTAGE4 CTSB CTSC CTSV CTTN CTXN1 CUL1 CUTC CWC15 CXCL16 CYB5R1 CYGB CYREN CYRIA CYSRT1 DAAM2 DAB2 DAB2IP DAZAP1 DCDC2 DCTN6 DDAH1 DDHD1 DDHD2 DDIAS DDR1 DENND11 DENND1A DENND2D DIP2C DIPK2A DLC1 DLL1 DLL4 DMTN DMXL1 DNAH17 DNAJB6 DNAJC22 DNPH1 DOCK10 DOCK5 DPF2 DPP6 DPY19L1 DPY19L2 DPYD DRAP1 DRC11 DSE DST DTNB DTX2 DUSP4 EFEMP1 EFEMP2 EFHD1 EFHD2 EFL1 EGLN3 EHBP1L1 EHD1 EIF1AD EIF4EBP1 ELOVL2 ELOVL4 ELP3 EMB EML5 EMP1 EMSY ENDOD1 ENTPD4 ENTREP2 EPHA1 EPHB2 EPHB6 EPN2 EPOP EPPK1 ERI1 ERICH1 ERICH5 ERLIN2 ERP27 ESCO2 ESYT2 EVA1A EXT2 EXTL3 EZH2 F2R F2RL1 FABP5 FAM111A FAM167A FAM168A FAM169A FAM174B FAM174C FAM76B FASTK FBN2 FBXO16 FBXO2 FBXO25 FCHSD2 FDFT1 FFAR2 FGD2 FHIP2B FHL1 FIBP FLG FLI1 FLT4 FMNL2 FMNL3 FNTA FOXA2 FRMD4A FRMD8 FRRS1L FUT4 FUZ FZD1 FZD3 GABRP GALC GALNT11 GALNT14 GALNT6 GAMT GASK1A GATA4 GBP6 GCHFR GCOM1 GFPT2 GGT5 GHDC GINS4 GIPC2 GIPC3 GJA3 GJA5 GJB3 GJB5 GNAI1 GNAO1 GNG4 GOLGA7 GOLGA7B GPAT4 GPR153 GPR160 GPR17 GPRC5C GPRIN1 GPX4 GRAMD2A GRB10 GSDME GSR GSTK1 GSTM3 GSTO1 GTF2E2 GYG2 H2AC6 H2BC12 HAS3 HCAR2 HDX HECTD2 HEG1 HERC5 HES2 HES7 HGSNAT HHEX HIKESHI HIP1 HMBOX1 HMGB3 HOOK3 HOXC12 HRH2 HS3ST1 HS6ST1 HSD3B1 HSPB8 ICA1 ICAM4 IER5 IFI16 IFI44 IFIH1 IFIT1 IGHMBP2 IGSF9 IKBKB IL10RA IL11 IL1B IL23A IL27RA IL2RB ILK INAVA INSIG2 INTS10 INTS4 INTS9 IQCE IQCK IRAK1BP1 IRAK2 IRF6 IRX4 ISG15 ISG20 ITGA1 ITGA5 JAG1 JRKL KAT5 KAT6A KAZN KCNC4 KCNH2 KCNK1 KCNK5 KCTD12 KCTD9 KDM7A KIAA0319 KIAA1671 KIF13A KIF13B KIF21A KIF24 KIF26A KIF5A KIFAP3 KLC2 KLHDC10 KLHDC7B KLHL29 KLK10 KLK6 KRABD3 KREMEN2 KRT14 KRT17 KRT23 KRT86 L1CAM L1TD1 LAMA5 LAMTOR1 LANCL3 LAPTM5 LARGE2 LAYN LBH LCP1 LDAF1 LEPROT LEPROTL1 LIMCH1 LIN28B LMBR1 LMCD1 LMLN LMX1B LOXL2 LPAR2 LRIG1 LRP1 LRP11 LRP12 LRP3 LRRC4 LRRC61 LRRC8C LRRCC1 LSM1 LTBP1 LTO1 LUC7L2 LXN LZTS3 MACIR MACROD1 MACROH2A2 MAFF MAK16 MAML3 MAN1A1 MAP3K11 MAP3K5 MAP4K2 MAP7D2 MAP9 MAPRE2 MARCHF8 MARCKSL1 MARCO MARK2 MATK MC3R MCPH1 MCTP1 ME3 MED13 MED16 MED17 MEIOC MEN1 MEST METTL4 MFHAS1 MFN2 MFSD12 MGARP MGAT3 MGMT MIER2 MIIP MISP MKRN1 MLPH MMP14 MNX1 MOCS1 MORF4L1 MPHOSPH9 MPP2 MPPE1 MRAS MRE11 MREG MRPL48 MRPL49 MRPS33 MSI2 MSRA MTMR7 MTMR9 MTPN MTUS1 MUC4 MUS81 MYEF2 MYL12A MYL12B MYLK MYO1G MYO5B MYZAP N4BP2 NAA40 NADSYN1 NALF2 NAPRT NARS2 NBPF26 NBPF8 NCAPG2 NCF2 NCS1 NDC80 NDUFB2 NDUFB5 NDUFS7 NECTIN2 NEGR1 NES NEU3 NFKBID NIBAN1 NID1 NKD2 NKX2-5 NKX2-6 NKX3-1 NOD2 NOL4L NOTCH3 NOXO1 NPDC1 NSD2 NSD3 NSMF NT5DC3 NTN1 NUB1 NUDT22 NUMA1 NXN NXPH2 OAF OAS2 OASL OAZ1 OBSL1 OGDHL OIP5 OLFML3 ONECUT2 OR2A7 OR2W3 OSBPL6 OSMR OSR1 OTUB1 OTX1 P2RY2 P2RY6 PABIR2 PACS1 PADI4 PAK1 PAK3 PAK6 PALM PAM PANX1 PAPPA PAQR6 PARD6G PARP12 PAXIP1 PBK PCDHGA2 PCDHGB4 PCF11 PCM1 PCNX3 PCSK9 PDE4A PDE6B PDE9A PDGFD PDK3 PDLIM2 PDLIM4 PDZD2 PDZD4 PEA15 PEG10 PELI1 PGBD5 PGM3 PHLDA3 PI3 PICALM PIK3AP1 PIK3R3 PINX1 PIP4K2A PIWIL4 PKHD1 PKIB PKP4 PLA2G2F PLA2G4D PLA2G4E PLAC9 PLAT PLAUR PLB1 PLCB3 PLEKHA2 PLEKHG2 PLOD1 PLPBP PLPP2 PLPP3 PLPP5 PLXNA2 PLXND1 PMEL PNMA8A PNP PODXL2 POFUT3 POLA2 POLB POLD3 POLE4 POLR2E POLR2H POLR3D POLRMT POMT1 PON2 POU2F2 POU4F1 PPARD PPL PPM1E PPM1H PPME1 PPP1R14B PPP1R14C PPP1R1C PPP1R3B PPP1R3C PPP1R9A PPP2CB PPP2R2A PPP3CC PPP4R1 PPP4R4 PPP6R3 PRAG1 PRCP PRDX2 PRKAR2B PRKCD PRLR PROKR2 PRRT4 PRSS23 PRSS27 PRTFDC1 PSD3 PSMG2 PSTPIP1 PSTPIP2 PTBP2 PTGER2 PTGER4 PTGFRN PTGIR PTGS2 PTK2B PTPN2 PTPRE PTPRG PTPRN2 PWWP3A PXYLP1 R3HCC1 R3HDM4 RAB11FIP1 RAB12 RAB15 RAB1B RAB29 RAB31 RAB38 RAB6A RAD51D RAD54L2 RAET1E RAET1G RAI14 RCAN1 REEP4 REEP5 RELA RELL1 REPIN1 RFLNB RFTN1 RGS19 RHEB RHOBTB2 RIBC2 RIGI RIMS4 RIN1 RIN3 RIPOR3 RNASEH2C RNF121 RNF126 RNF144A RNF152 RNF169 RNF170 RNF19B RNF2 RNF44 ROR2 RP1L1 RPS15 RPS3 RPS6KA4 RPS6KA6 RSF1 RTN3 RUMY2 RYR3 S100A7 S100A8 S100P SAC3D1 SARAF SARM1 SART1 SBNO2 SCCPDH SCD5 SCN8A SCUBE3 SCYL1 SDC3 SEC22B SEH1L SEMA3D SEMA4C SEMA7A SEPTIN10 SEPTIN3 SERINC2 SERPINB10 SERTAD2 SF3B2 SFR1 SFRP1 SGCE SGTB SH2D4A SH3BGRL3 SH3PXD2A SHANK2 SHISA9 SHISAL1 SHTN1 SIK3 SINHCAF SIPA1 SIPA1L2 SIRPA SIRPB1 SIRPB2 SIX1 SLC12A8 SLC16A2 SLC20A2 SLC22A10 SLC23A2 SLC25A37 SLC25A4 SLC25A45 SLC27A6 SLC28A3 SLC2A11 SLC2A9 SLC30A1 SLC31A2 SLC35D1 SLC36A4 SLC37A3 SLC39A14 SLC39A4 SLC39A8 SLC44A2 SLC45A3 SLC4A2 SLC6A11 SLC6A17 SLC7A2 SLC7A8 SLC9A6 SLIT2 SMARCD3 SMC5 SMCHD1 SMCO4 SMIM19 SMIM3 SMPDL3A SOCS3 SORBS1 SORBS3 SOX4 SOX7 SPCS2 SPEG SPHK1 SPINT1 SPIRE1 SPIRE2 SRGAP1 SRGAP2C SRGAP3 SRGN SRMS SRSF8 SSBP1 SSC4D ST6GALNAC5 STAC STARD10 STC1 STEAP2 STIM1 STK11 STK39 STMP1 STRIP2 STX11 STXBP6 SULF2 SUSD2 SYK SYT7 TACC1 TACSTD2 TAF1D TAF9B TARS3 TBC1D2 TBC1D30 TBX1 TBX3 TCAF1 TCEA3 TCF3 TCIM TDRP TESMIN TFPI2 TGFBI TGFBR1 THAP1 THAP12 THBS3 THEMIS2 THOC1 TICAM1 TIMP3 TINAGL1 TLN2 TM2D2 TMCC3 TMEM109 TMEM117 TMEM123 TMEM126A TMEM126B TMEM132A TMEM135 TMEM147 TMEM154 TMEM178B TMEM201 TMEM209 TMEM259 TMEM38B TMEM40 TMEM41A TMEM43 TMEM64 TMEM67 TMEM74B TMEM98 TMPRSS11E TMX4 TNC TNFRSF10B TNFRSF10D TNFRSF12A TNFRSF19 TNFRSF1B TNFRSF9 TNKS TNXB TOGARAM1 TOP2A TPCN2 TRABD2A TRIB1 TRIM2 TRIM29 TRIM35 TRIM8 TRMT112 TRO TRPT1 TRPV6 TSPAN5 TSPYL5 TSTD3P TTI2 TTLL11 TUBB6 TUSC1 TYMS UACA UBE2B UBE2H UBE3C UBXN8 UNC13B UNKL UQCC6 USP11 UTRN UVRAG VAPA VDAC3 VEPH1 VGLL2 VPS37A VPS51 VSTM5 WDR18 WLS WNT7B WNT9A WRN WTIP WWOX XPO7 XRCC2 YAP1 YES1 YIF1A ZC3HAV1L ZC3HC1 ZDHHC18 ZDHHC2 ZFAND4 ZFP28 ZFP30 ZFP42 ZFPL1 ZFYVE27 ZFYVE28 ZIK1 ZNF100 ZNF114 ZNF134 ZNF138 ZNF212 ZNF229 ZNF256 ZNF282 ZNF32 ZNF334 ZNF347 ZNF395 ZNF418 ZNF433 ZNF44 ZNF440 ZNF470 ZNF532 ZNF568 ZNF569 ZNF585B ZNF606 ZNF615 ZNF677 ZNF680 ZNF69 ZNF701 ZNF703 ZNF71 ZNF732 ZNF746 ZNF76 ZNF765 ZNF772 ZNF808 ZNF829 ZNHIT2 ZNRD2 ZYX
